Paper: PMC7982796
Gene lists read by software from the paper's tables and supplementary files (Rummagene). Names were converted to human gene symbols, whatever the organism studied; row order is not kept.

Column: mmc1.docx-1-Gene_Symbol
Caption: Supplementary data 1
Genes (91): RAB5IF NFS1 CTNNBL1 SLC5A6 PIGU UBE2V1 AHCY MOCS3 SLC23A1 PDHA1 AGT EPDR1 PXMP4 PLEKHG6 YTHDF1 RPS6KA3 SHROOM4 PLAGL2 ADRM1 SLC19A3 TMLHE TSPAN33 TAF4 GPC4 COMMD7 AAR2 MYC A1CF DDX52 PPP1R14D RALY MAP7D2 SRPX2 APEX2 EDA SLC2A8 ARSL PGRMC1 ID1 RPS6KA6 ASB9 PDRG1 DDX27 SHROOM2 PRPS2 GGH REPS2 TP53RK AURKA VAPB TPX2 CHMP4B TXLNG DPM1 ROMO1 CASK MTG2 FITM2 SATB2 TTPA SYAP1 OIT3 TIMM17B EIF6 UQCC1 JADE3 SRC DBI CEBPA MFAP3L EIF2S2 PHF20 PCTP MAPRE1 KIF3B PSMA7 PLA2G12B CSE1L DGAT2 PUS10 PVR HSD17B10 YAE1 COIL TSPAN6 POFUT1 ZSWIM3 SCARB1 FAH BRCC3 PRR15
